Source: Rummagene, which extracts columns of genes from supplementary tables. Genes are given as human symbols even where the study used another organism, and not in the table's order.

Genes (16): ACTBL2, CRYAB, CTR9, DEFA3, DOP1B, DUSP23, FGF2, GBE1, MS4A1, MTARC1, MXRA5, PLTP, THBS4, WAS, ZPR1, ZRANB2
Column: mmc1.docx-0-Supplementary_Table_1_Proteomic_analysis_of_Crohn_s_disease_lesions_Top_10_upregulated_and_top_10_downregulated_proteins_in_inflammatory_vs_non-inflammatory_tissues_1

Paper: PMC12275958
